Paper: PMC9481369
Gene lists read by software from the paper's tables and supplementary files (Rummagene). Names were converted to human gene symbols, whatever the organism studied; row order is not kept.

Column: 5765233.f1.docx-5-Targets
Caption: Supplementary Figure S1. Pharmacological role of FDY003 on the viability of human liver cancer cells. Supplementary Figure S2. Gene ontology and pathway enrichment analysis for the liver cancer-related targets of FDY003. Supplementary Figure S3. Analysis of binding affinities between the bioactive chemical components of FDY003 and their targets. Supplementary Table S1. Clinical information of the included patients for the survival analysis. Supplementary Table S2. List of chemical components of FDY003. Supplementary Table S3. List of bioactive chemical components of FDY003. Supplementary Table S4. List of targets for active phytochemical ingredients of FDY003. Supplementary Table S5. List of the genes and proteins associated with the pathological mechanisms of liver cancer. Supplementary Table S6. Binding energies between the bioactive chemical components of FDY003 and their targets  Click here for additional data file
Genes (9): AR, TP53, PIK3R1, EGFR, ESR1, SRC, AKT1, VEGFA, JUN
